Paper: PMC5349542
Gene lists read by software from the paper's tables and supplementary files (Rummagene). Names were converted to human gene symbols, whatever the organism studied; row order is not kept.

Column: srep44180-s3.xls-Diff_Gene_Expr-Gene_name
Caption: Supplementary Dataset 2
Genes (496): PTPRC, CIITA, ZC3H12D, ALDOB, AHR, ATP9A, RASGEF1A, NCKAP1L, RHOG, TMEM181, KCTD17, SOCS1, IL16, PAX5, RASSF2, MLKL, CHST3, TPM4, RRAS2, MPP7, DUSP3, INPP5D, DMD, BHLHE41, CD72, SIPA1L2, MATK, SFRP2, PDSS1, PLA2R1, PLCG1, ARNT2, MRAS, SPTBN1, SRXN1, BTBD3, C8A, IL13RA1, EVL, MME, GAMT, PLEKHO1, CSF3, HHEX, ASIC1, EXO1, STX7, TRIM45, BRCA1, CEP170, PCNX2, NR1D2, PTTG1, SOCS3, ZHX2, CNTRL, CYB561A3, UAP1L1, ASB1, PPP2R5A, GAB3, MT4, L3MBTL3, KLHL42, IL1RAP, RAB9B, THNSL1, KLF7, APPL2, CSF2RB, ACOT11, ACOD1, ANXA6, RUFY4, CYBB, TNFSF8, LCP1, CELF2, NCF4, CP, TNPO1, PKM, GPR132, IYD, EOMES, ST6GALNAC2, ARHGAP25, SIRAL1, IGLL1, PLCL2, CD3D, EPCAM, CD8A, ICOS, SYNC, TMEM184C, PIK3CB, CNDP1, TBR1, TREML2, CRY1, HCK, TRMT9B, ZNF414, TAGAP, SLCO4A1, BATF, DDC, CYFIP2, EXOSC9, CCNB3, NUDT14, KLHL8, CD4, CSF3R, KCNAB2, CYP7A1, PCTP, SLCO2B1, OCSTAMP, PIK3IP1, B3GNT2, ANKH, ATP6AP1, PLA1A, PTPN6, CHD7, RHBDF1, CD28, IL1R2, SCN4A, CALHM5, EGR1, GJB1, DPY19L1, PIK3CD, TAT, SH3KBP1, AK5, CD6, CD40, BCR, LAPTM5, LACC1, FOXI1, MT-ND5, RAB44, CDH23, HVCN1, ARHGEF39, CCDC50, RELL1, TMEM71, XCL1, APBB1IP, MSN, DOCK10, HGF, NCF1, ANXA2, GATM, SLCO2A1, RYBP, PIP5K1B, FAH, ANXA1, SMC4, GRIN3A, CLPX, MAP7D2, ITK, IP6K2, GPR18, KPNA2, IL21R, ZBTB1, VPS13A, TXNRD1, CUX1, LPL, RASGRP1, LSP1, CDT1, SPECC1, P2RY11, HDDC2, PHTF2, DEPDC1B, IRF8, FERMT1, FAS, CA8, NAV3, DAO, ASL, ARHGAP20, NFKBIA, CISH, CASP10, TTC38, SNAP91, IL10RA, MT-CO3, GPR35, SLC2A6, SGO1, PRKCE, RIPOR2, ADD3, NMRAL1, TNFAIP8, IKZF1, FAM107B, RUBCNL, IKZF3, MAL2, PTCHD3, DLX1, LMO4, PLXNC1, TRAT1, FADS3, ZNF518B, LGALS13, TPPP, ADGRV1, RCSD1, KBTBD11, GATA3, PTMA, TNFSF13B, AOAH, ADH1B, TSHB, TRIM66, JCHAIN, CX3CR1, CFHR5, PARP8, SORCS1, HCLS1, BASP1, IRF4, SH2D1A, LDLRAD4, ELMO1, CRIP1, GPR68, MLXIPL, H6PD, CLDN1, OMG, FEN1, LPXN, ETS1, SERPIND1, LIMD2, ITGA4, PACSIN2, RAPGEF1, FYB1, ELOVL5, EHD3, NOD1, TGFBR2, CYTIP, CDS1, IFI30, TNFSF11, DIRAS2, MALT1, DNTT, BLK, SERPINC1, CSNK1E, SWAP70, MT-ND4, C3AR1, PSTPIP1, BARD1, PTPRE, SSTR3, BCL2A1, TASL, SV2C, SLC41A2, ELOVL2, RPS6KA1, NFAM1, ITGB2, ID2, MMP28, SERINC5, CIB2, ABCA10, PIK3AP1, CLCC1, CARD11, ARAP2, RNF144B, NRROS, CD40LG, TMEM62, PARVG, TIFA, ITPKB, CYP2D6, CDCA7, PKIG, SLC39A10, KDM8, MAP3K8, TTC4, SAMSN1, CYRIB, RORB, S100A4, VPS13C, P2RY8, MTHFD1, VSIR, TULP3, RAC2, TM4SF18, ARHGAP15, MYL1, PCOLCE2, ANKRD22, VAV2, PRKD3, TTC36, TLR10, TMEM154, TRAF1, FAM241A, TGM3, C1QA, CEBPB, NUDT12, ORC1, CD101, ABTB3, PREX1, CDC42EP3, BLNK, CNP, UBE2H, RFTN1, CD79B, MTR, KIF14, ST3GAL1, ADGRG2, LIPH, MB21D2, FADS6, CYP39A1, IRAG2, PRKCB, PAG1, POFUT3, HPCA, TNFRSF21, CCL17, CD82, VAMP3, ZNF462, MYO1F, VEGFD, FAM135A, LPCAT3, PTPN7, SIRPB2, SH3BGRL3, LITAF, NT5C1B, ZC3HC1, BCL6, BMAL1, PEAK3, HPRT1, IFFO2, VTN, POT1, SCD5, GMDS, ABCC4, ACOT7, ASPM, ARSK, CMTM7, NRP2, SLC75A1, TRIM14, NCAPG, DAAM2, NFKB1, TRPC1, THPO, RFX3, PXYLP1, TMCC3, CBX4, EZR, PLEKHA7, PCDHAC2, SERPINB10, ETV1, FGD4, MT-CO2, USP13, NIPSNAP1, PLK1, SAAL1, CD5, LHFPL5, LRRC18, MILR1, SLITRK2, CKAP2, C1QB, RASGRP3, KLHL29, S100A1, SHB, PIP4K2A, GCK, CD2AP, WASF3, EMP1, IL4I1, FABP5, SLC9A7, SLC6A15, GPR174, GSE1, C6, SPI1, NFKBID, NUP93, TARS3, LCP2, SUV39H1, CAMK2D, ZAP70, IL22RA2, ADAM19, MYOM3, IL18RAP, SOAT1, TIPARP, KDM1B, DOCK8, STAMBPL1, AACS, MCRIP2, CTH, INO80C, SYK, SLC8B1, CYP3A5, TNFRSF9, JAKMIP2, IGF2BP3, DOCK2, FGFBP1, CYRIA, PRAM1, CDC20, CARMIL2, GNG4, AKAP13, VWA3B, TRAF3, C11orf96, LAPTM4B, FYN, SETBP1, EPS8L2, GUCY2C, RRBP1, GAB2, ING1, CSMD1, BEND5, FAM78A, ADAP2, ABCC3, SRGN, MTSS1, TNFRSF13B, COBLL1, GAN, ENDOD1, RHOH, ATP10A
